Paper: PMC13651748
Source: Rummagene, which extracts columns of genes from supplementary tables. Genes are given as human symbols even where the study used another organism, and not in the table's order.

Column: v1.xml-Table_1-Family
Genes (8): F2 F9 F7 F3 SLC10A7 F5 ATP5PF F8
